Paper: PMC7714144
Gene lists read by software from the paper's tables and supplementary files (Rummagene). Names were converted to human gene symbols, whatever the organism studied; row order is not kept.

Column: ppat.1009055.s008.xlsx-Sheet1-Unnamed_0
Caption: 4E ranks within top 10% in the published data sets from the prior studies (**S3 Table**)  How the Top New Host Inhibitors Identified and Confirmed in This Study Rank in the Published Data Sets from Three Previous Studies.(XLSX)  Click here for additional data file
Genes (8): INTS2, CASP8AP2, FTSJ3, TMEM178A, INTS8, INTS5, NICN1, SUPT5H

Column: ppat.1009055.s007.xlsx-Sheet1-Unnamed_1
Caption: FOXP1, KAT7, UBA5, PRKRIR, TOPBP1, NFE2L3 (identified by [60]); KRTAP5-1, ABI1 (identified by [69]) (**S2 Table**)  How the Top Latency-promoting Genes Identified in Three Previous Studies Rank in This Study.(XLSX)  Click here for additional data file
Genes (30): KRTAP5-1, FOXP1, DNAAF10, ELP3, ABI1, FBXL2, TOPBP1, NFE2L3, SMAD5, CDC42EP5, KAT7, KDM1A, PROCR, MMP16, NTN1, POLE3, H3C15, CBLN2, FANCC, H2AC12, CD46, GAR1, MFN2, MYC, FSCN2, HADH, THAP12, CNOT6, EBF1, UBA5
